Gene lists read by software from the paper's tables and supplementary files (Rummagene). Names were converted to human gene symbols, whatever the organism studied; row order is not kept.

Genes (169): ACTR10 ADGRE1 ADIPOR1 AKAP6 AKR1A1 ALDOA ALKBH7 ANAPC13 ANKH ANP32B AP2A1 APOBEC3C ARAF BAG6 BCAP31 BCL2L1 C12orf57 C14orf119 C1D C1GALT1 C9orf78 CCZ1 CD68 CERK CFP CISD2 CNPY3 CREG1 CSF1R CSTA CTSD DRAP1 EBPL EEF1B2 EEF1D EPB41 FLNA FRG1 FUCA1 FXYD5 GADD45A GAPT GPR183 GRAMD1A GRK2 GTF2A2 GYPE H2AZ2 H2BC5 HCFC1R1 HEMGN HM13 HNRNPDL HPF1 HSD17B10 IFI27 IFI6 IFIT1B IFIT3 IRF7 ISCA2 ISG15 ISG20 ITGA5 JCHAIN LRCH4 LSM1 LST1 LY96 MAN1A1 MAT2B MBOAT2 MDH1 MICU2 MITD1 MIX23 MMP9 MRPL18 MRPL41 MYL12A MYL12B MYO1G NDUFB10 NDUFV3 NENF NGDN NME4 NRGN NT5C3A NUB1 NUDT4 OAS1 ORAI1 OSBP2 PGM2L1 PHF11 PKM PLCL2 PPDPF PPP1CA PPP3R1 PRKCSH PRR14 PSENEN PSMA7 PSMD6 PSMG2 R3HDM4 RACK1 RBIS RBP7 RETN RGCC RGS10 RNH1 ROMO1 RWDD1 SAP18 SCAMP2 SDHB SEC62 SELENOF SELENOK SH3BGRL SHKBP1 SLC22A4 SLC7A7 SLIRP SMDT1 SNRPD2 SNX20 SOD1 SP100 SRI SRXN1 SSBP1 STK17A SUGT1 SUMO1 TARS1 TCIRG1 TFDP2 TGFBI TGIF2-RAB5IF TM2D1 TMEM205 TMEM50A TMX2 TNFRSF1B TPD52L2 TRAPPC1 TREM1 TRIM58 TSC22D3 TSG101 TTC9C TUBA4A TXNL1 UBE2B UBE2L6 UBLCP1 UHMK1 UQCRC1 VAMP7 VTI1B WBP1 XK YIPF6 ZNF385A
Column: 12974_2024_3311_MOESM1_ESM.xlsx-DEGS-id

Genes (9): ADIPOR1 GYPE IFI27 IFI6 IFIT3 ISG15 OSBP2 TGIF2-RAB5IF TRIM58
Column: 12974_2024_3311_MOESM2_ESM.docx-1-Gene

Paper: PMC11607874
